Paper: PMC11660670
Source: Rummagene, which extracts columns of genes from supplementary tables. Genes are given as human symbols even where the study used another organism, and not in the table's order.

Column: 10020_2024_Article_1023.nxml-Table_1-Names
Genes (5): ASS1, COL12A1, G0S2, NCAPD2, PLK1
